Paper: PMC12222873
Source: Rummagene, which extracts columns of genes from supplementary tables. Genes are given as human symbols even where the study used another organism, and not in the table's order.

Column: 44320_2025_107_MOESM7_ESM.xlsx-Mouse_ribosomal_proteins_update-Subunit
Genes (50): RPS17, RPLP0, RPL28, RPL18A, RPL27, RPS3A, RPS13, RPL29, RPS25, RPL32, RPL36, RPL23A, RPL22, RPL10A, RPL21, RPLP1, RPL27A, RPL34, RPS26, RPL37A, FAU, RPS28, RPL7A, RPS29, RPS18, RPS20, RPL24, RPS19, RPS21, RPL36A, RPL41, RPL37, RPS16, RPS27, RPL23, RPS23, RPL35, UBA52, RPS5, RPLP2, RPL10, RPL38, RPS27A, RPS24, RPS15, RPL39, RPL26, RPL14, RPL35A, RPL18
